Paper: PMC9107189
Gene lists read by software from the paper's tables and supplementary files (Rummagene). Names were converted to human gene symbols, whatever the organism studied; row order is not kept.

Column: 12931_2022_Article_2035.nxml--Gene_symbol
Caption: and evaluated with regard to the degree of connectivity in the PPI network (Table **2**)  Top ten hub genes with a high connectivity degree ranked by three different algorithmsOAS1OAS3OASLIFIT3IFI44LIFI44ISG15RSAD2IFIT1XAF1
Genes (10): IFI44, IFI44L, IFIT1, IFIT3, ISG15, OAS1, OAS3, OASL, RSAD2, XAF1
